Gene lists read by software from the paper's tables and supplementary files (Rummagene). Names were converted to human gene symbols, whatever the organism studied; row order is not kept.

Genes (13): IL13, IL6, IL17A, CCL5, IL7, IL4, EPO, IL10, VEGFA, CCL2, IL18, IL5, IL2
Column: v1.xml-Table_3-Cytokine

Paper: PMC5575806
